Paper: PMC10126993
Source: Rummagene, which extracts columns of genes from supplementary tables. Genes are given as human symbols even where the study used another organism, and not in the table's order.

Column: 12885_2023_10860_MOESM11_ESM.docx-0-Node1
Caption: pairs out of which had the combined scores above 0.95 (Fig. 6G, supplementary Table **11**)  Additional file 11: Supplementary Table 11. Protein-protein interactions among genes differentially correlated with SNRPD1 and SNRPE. Protein-protein interactions were constructed using STRING
Genes (14): AUNIP, CCNE1, CDC20, CDC25A, CDCA8, CENPA, CENPN, KIF18B, KIF2C, NDC80, RAD54L, SEH1L, SKA1, TICRR

Column: 12885_2023_10860_MOESM11_ESM.docx-0-Node2
Genes (14): CCNE1, CDC20, CDC25A, CDCA8, CENPA, CENPN, KIF2C, NDC80, ORC6, PIF1, PTPN2, RAD54L, SKA1, TICRR

Column: 12885_2023_10860_MOESM4_ESM.docx-0-Gene; 12885_2023_10860_MOESM1_ESM.docx-3-Gene
Caption: transcriptase (Takara). The quantitative real-time PCR (q-PCR) system contains 5μL 2×SYBR Premix Ex Taq, 0.**4**  Additional file 4: Supplementary Table 4. Information on the qPCR primers used in the experiments
Genes (5): CENPA, CENPN, GAPDH, SNRPD1, SNRPE

Column: 12885_2023_Article_10860.nxml--Node1
Caption: Among these **3**  Protein-protein interactions among genes/proteins differentially associated with SNRPD1 and SNRPE. Predictions were conducted using STRING. Node pairs with ‘combined score’>0.95 were selected. The full results are available in supplementary Table 11CENPANDC80CDC20KIF2CCCNE1CDCA8SKA1
Genes (8): CDC20, CDC25A, CDCA8, CENPA, CENPN, KIF18B, KIF2C, SKA1

Column: 12885_2023_Article_10860.nxml--Node2
Genes (7): CCNE1, CDC20, CDCA8, CENPA, KIF2C, NDC80, SKA1

Column: 12885_2023_10860_MOESM10_ESM.docx-0-Unnamed_0
Caption: were 29 genes and 1 protein differentially associated with SNRPD1 and SNRPE (supplementary Table **10**)  Additional file 10: Supplementary Table 10. Genes differentially correlated with SNRPD1 and SNRPE using both TCGA gene expression and MS protein expression data
Genes (25): ATOSA, AUNIP, CCNE1, CDC20, CDC25A, CDCA8, CENPA, CENPN, GALNT10, KIAA0825, KIF18B, KIF2C, NDC80, NOSTRIN, ORC6, PIF1, PRICKLE2, PTPN2, RAD54L, RALGPS2, SEH1L, SKA1, SUZ12, TICRR, TIMCC
